Paper: PMC6720050
Source: Rummagene, which extracts columns of genes from supplementary tables. Genes are given as human symbols even where the study used another organism, and not in the table's order.

Column: BMRI2019-1649423.nxml--ID
Caption: which 6 DEGs were further identified as prognosis associated genes by multivariate Cox regression (**Table 2**)  DEGs identified by multivariate Cox regressionBPIFB2XIRP2LRRC10SDR16C5HOXA13NELL1
Genes (6): BPIFB2 HOXA13 LRRC10 NELL1 SDR16C5 XIRP2
